Paper: PMC11018190
Gene lists read by software from the paper's tables and supplementary files (Rummagene). Names were converted to human gene symbols, whatever the organism studied; row order is not kept.

Column: medi-103-e37829.nxml-Table_2-Gene_symbol
Genes (50): HSP90AA1, MMP3, BCL2L1, PTGS2, PPARA, AHR, ERBB2, NFKBIA, NFE2L2, JUN, CAT, HMOX1, SERPINE1, MMP2, PTEN, PARP1, CAV1, MMP1, HIF1A, RELA, TP53, CASP3, ICAM1, IL10, EGFR, VEGFA, CCL2, RAF1, CDKN1A, NOS3, CASP8, CXCL8, CCND1, EGF, MAPK1, ESR1, STAT1, CCNB1, TNF, IL6, PGR, IL1B, CASP9, PRKCA, PPARG, IL2, MYC, AKT1, AR, MMP9
